Source: Rummagene, which extracts columns of genes from supplementary tables. Genes are given as human symbols even where the study used another organism, and not in the table's order.

Genes (11): ABCA1 ABCA7 ACE ADAM10 ATP8B4 CLU RIN3 SORL1 SRC TREM2 ZCWPW1
Column: 13195_2025_Article_1854.nxml-Table_3-Genes

Genes (75): ABCA1 ABCA7 ABI3 ACE ADAM17 ADAMTS1 ANK3 ANKH APH1B APP BCKDK BIN1 BLNK CASS4 CD2AP CLNK CLU COX7C CR1 CTSB CTSH DOC2A EED EPDR1 EPHA1 FERMT2 FOXF1 GRN HLA-DQA1 ICA1 IDUA IL34 INPP5D JAZF1 KLF16 LILRB2 MAF MAPT MINDY2 MME MS4A4A MYO15A NCK2 PLCG2 PLEKHA1 PRDM7 PRKD3 PTK2B RASGEF1C RBCK1 RHOH SCIMP SEC61G SHARPIN SIGLEC11 SLC24A4 SLC2A4RG SNX1 SORL1 SORT1 SPDYE3 SPI1 SPPL2A TMEM106B TNIP1 TPCN1 TREM2 TREML2 TSPAN14 TSPOAP1 UMAD1 UNC5CL USP6NL WDR12 WDR81
Column: 13195_2025_1854_MOESM2_ESM.xlsx-SuppTable3-Unnamed_3

Genes (9): CHMP2B CTSF GRN MAPT NOTCH3 PRNP PSEN1 SORL1 TARDBP
Column: 13195_2025_1854_MOESM2_ESM.xlsx-SuppTable4-Unnamed_3

Paper: PMC12522692
